Paper: PMC10145935
Source: Rummagene, which extracts columns of genes from supplementary tables. Genes are given as human symbols even where the study used another organism, and not in the table's order.

Column: jci-133-160451-s078.xlsx-Healthy_cluster_A-gene
Caption: Supplemental data set 1
Genes (50): C19orf33, ADGRF5, PCSK5, CLDN5, ENPP2, GJA4, TSPAN2, KCNN3, SULF1, ICAM2, DST, PLPP1, EFNB2, CCN1, SRGN, LTBP4, HEY1, ARL15, RHOB, JAG1, DEPP1, GLUL, PDCD4, FN1, PPA1, SAT1, BST2, SOX17, SEMA3G, IGFBP3, ACE, CXCL12, NHERF2, JAG2, PLLP, NEBL, SRP14, FAM107A, CRYBG3, AMD1, TIMP3, HES4, PODXL, NOTCH4, S100A4, NR4A1, SPECC1, EMP3, UTRN, DUSP1

Column: jci-133-160451-s078.xlsx-Psoriasis_cluster_A-gene
Caption: Supplemental data set 1
Genes (49): SLC12A2, RHOB, RDX, ATP13A3, PPP1R14A, IL32, HEY1, ADGRF5, SRGN, PODXL, GLUL, RAMP2, CXCL12, AOPEP, EFNB2, BTNL9, DEPP1, CD81, ICAM2, CRYBG3, LTBP4, TM4SF1, JAG2, SRP14, FABP4, MSX1, SOX17, FN1, PLS3, EMP3, SSUH2, IGFBP3, ADAMTS6, NHERF2, RHOC, SEMA3G, AMD1, JAG1, PLLP, PLPP1, PPA1, BST2, SAT1, S100A4, TIMP3, MECOM, MMP2, GJA4, ALPL

Column: jci-133-160451-s078.xlsx-Healthy_cluster_C1-gene
Caption: Supplemental data set 1
Genes (49): DDX3Y, RBP7, ARHGAP29, NR4A1, CCL21, SLCO2B1, JUND, CD34, MEF2C, ADGRF5, LEPR, AQP1, IVNS1ABP, HSPA1B, A2M, TSC22D1, S100A4, INHBB, ITGA6, ITIH5, SCARB1, SRSF5, FAM13C, MBNL1, RCAN2, DNAJB1, SMAD1, SEC14L1, ETS1, ANGPT2, NOTCH4, GSN, HES1, MGLL, PRMT1, GNG11, ENPP2, EDNRB, BTNL9, CDH13, UACA, TIMP3, MCF2L, FILIP1, SPRY1, HSPA1A, LNX1, RGCC, CCN2

Column: jci-133-160451-s078.xlsx-Psoriasis_cluster_C1-gene
Caption: Supplemental data set 1
Genes (50): COL4A1, IL32, INSR, IGFBP7, PLVAP, TAGLN, LAMB1, MARCKSL1, MCAM, VWA1, SPRY1, TSPAN15, APOD, SERPINH1, SOX18, MLEC, CALCRL, TCIM, FAM43A, RBP7, SOX4, PRSS23, MSX1, ITIH5, TM4SF18, APCDD1, MYO1B, SPARC, RGS16, COL15A1, APLNR, RGCC, SGK1, LXN, PCDH17, CCND1, KDR, PLPP3, FSCN1, C1orf54, COL4A2, RFLNB, MAP1B, LBH, YWHAQ, LGALS1, LAPTM4B, TSC22D1, ATP1B3, EXOC3L2

Column: jci-133-160451-s078.xlsx-Healthy_cluster_C2-gene
Caption: Supplemental data set 1
Genes (33): TFPI, KCTD12, SNCG, SCARB1, HSPB1, CST3, CAVIN2, SIRAL2, NOP53, CCN2, S100A10, TGFBR3, SYNE2, CCL21, MBNL1, LIFR, ACKR1, SPHK1, TSPAN7, SPARCL1, OSBPL1A, AHNAK, PLAT, ADIRF, CD34, SRSF5, IL33, TBX1, CAST, TFF3, CLU, S100A6, ZBTB20

Column: jci-133-160451-s078.xlsx-Psoriasis_cluster_C2-gene
Caption: Supplemental data set 1
Genes (49): ACKR1, NR2F2, MIF, IFITM1, HLA-DPA1, FLRT2, ARPC1B, CD74, SELP, CSRP2, PRCP, FABP5, CCL23, PLCG2, HLA-DMA, CTNNAL1, TPD52L1, NRN1, CNN3, FKBP1A, HLA-DQB1, NPDC1, NOSTRIN, HLA-DQA1, CCNI, PRSS23, COTL1, HLA-DRB1, HLA-DPB1, APOD, CCL14, OLFM1, VWA1, IGFBP7, CTSC, TPT1, RACK1, ENG, RAMP3, DUSP23, ZNF385D, NNMT, HLA-DQA2, HLA-DRB5, HLA-DRA, ARF5, MYL12A, SLCO2A1, IGFBP2

Column: jci-133-160451-s078.xlsx-Healthy_cluster_P-gene
Caption: Supplemental data set 1
Genes (49): DUSP1, KLF4, ADAMTS1, NR4A1, CCL2, BHLHE40, SOCS3, DNAJB1, HSPA1A, MYC, EGR1, GADD45B, RND1, IRF1, BAG3, HES1, RGS16, SLC2A3, SOD2, NFKBIZ, ATF3, MT2A, PDK4, IER3, CCNL1, JUND, FOS, IER2, CDKN1A, ICAM1, DNAJA1, SELE, ZFP36, HSPH1, DNAJB4, FOSB, TNFAIP3, HSPA1B, JUNB, HSP90AA1, KLF10, JUN, HSPB1, NFKBIA, KLF2, C2CD4B, PPP1R15A, RALGDS, CCN2

Column: jci-133-160451-s078.xlsx-Psoriasis_cluster_P-gene
Caption: Supplemental data set 1
Genes (50): IRF1, CKS1B, IGFBP7, RCAN1, H2AX, H2AZ1, NFKBIZ, C11orf96, C2CD4B, JUNB, UBE2S, LGALS1, NNMT, PTTG1, NFKBIA, NUSAP1, RGS16, DNAJA1, DUT, CKS2, CEBPD, G0S2, CDKN3, CSRP2, TK1, H1-2, H4C3, ICAM1, SOCS3, MT2A, KPNA2, HLA-DQA1, PCLAF, CSF3, STMN1, HLA-DQA2, TYMS, HMGN2, HMGB2, TUBB4B, PCNA, ZFP36, TUBA1B, KLF4, PHLDA1, CENPF, UGCG, TUBA1C, IL6, SELE

Column: jci-133-160451-s078.xlsx-Healthy_cluster_V-gene
Caption: Supplemental data set 1
Genes (50): SULF1, FGF2, HES1, NET1, PTMS, GADD45B, PERP, VWF, METRNL, NFIA, S100A6, IL6ST, IER3, CAVIN2, FILIP1L, SCARA3, BHLHE41, MMRN1, EDN1, HSPB1, TFPI, EFEMP1, ADIRF, NR2F2, TSC22D3, CLU, FBLN2, MT2A, MGP, ITGB4, FOXC1, LYST, CYP1B1, BMX, ID2, CCL21, TBX1, TFF3, DAAM1, TGFBR3, DIXDC1, AKR1C2, AKR1C1, PPL, ITPR2, LRIG1, PROX1, WWTR1, PLAT, DKK3

Column: jci-133-160451-s078.xlsx-Psoriasis_cluster_V-gene
Caption: Supplemental data set 1
Genes (50): POSTN, PTGIS, ELN, MGP, PLCXD3, PLCB4, AKR1C1, MMP28, TSC22D3, COL9A3, NNMT, VCAN, HAPLN3, C7, ACKR3, MMRN1, GAS6, DDIT4, AGRN, MLPH, HSPG2, LTBP2, NR2F2, FILIP1L, SULF1, VWF, PTGDS, LIMS1, CRTAC1, LTC4S, FBN1, IL6ST, AKR1C3, IL1R1, PPDPF, TGM2, ADGRG6, FOXC1, RAMP3, CCDC68, LYST, FN1, CLU, CYP1B1, RSPO3, PERP, FBLN2, CPE, DIXDC1, PRXL2A

Column: jci-133-160451-s079.xlsx-IGFBP7high_psoriasis_ECs-gene
Caption: Supplemental data set 2
Genes (49): LGALS1, CCND1, MARCKS, HMGN2, COL4A2, LAPTM4B, GASK1B, HTRA1, CAVIN3, COL15A1, ARHGDIB, FSCN1, SPARC, CTNNAL1, FAM167B, LBH, SELP, FSTL1, CTHRC1, APLNR, PRSS23, RFLNB, CSTB, SERPINH1, TUBA1B, FKBP1A, MLEC, CSRP2, COL4A1, CDKAL1, MEOX1, CLIC1, EXOC3L2, PLVAP, VWA1, SOX4, SVIL, DUSP23, TM4SF18, C1orf54, MARCKSL1, ACTB, SLCO2A1, PRCP, SELE, NRP1, LAMB1, IGFBP7, COTL1

Column: jci-133-160451-s079.xlsx-IGFBP7low_psoriasis_ECs-gene
Caption: Supplemental data set 2
Genes (48): CLU, PCSK5, NEBL, KRT19, PLAT, CXCL12, SEMA3G, HEY1, GJA4, ZBTB16, SOX5, TMEM178A, POSTN, PNMT, ANXA3, SULF1, ATP2A3, PIK3IP1, EIF1AY, FBLN5, LYST, PLLP, CHRM3, ARL15, BTNL9, HIF3A, C7, PLCXD3, FN1, RSPO3, PTGIS, IGF2, PPP1R14A, NTRK2, LTBP4, RYR3, TSPAN2, NDRG4, LRIG1, SSUH2, LGALS3BP, ATP13A3, DEPP1, IGFBP3, MECOM, CFH, TMEM47, DDX3Y
